Paper: PMC9043291
Gene lists read by software from the paper's tables and supplementary files (Rummagene). Names were converted to human gene symbols, whatever the organism studied; row order is not kept.

Column: Table2.XLSX-Sheet1-WNK1
Caption: Click here for additional data file
Genes (682): AAR2 AASDH ABHD14A ABL1 ACAT1 ACBD3 ACTL6A ADAT1 ADI1 ADIPOR1 ADNP ADORA2A ADSS2 AFMID AGO1 AHCTF1 AHR AKR1C1 ALMS1 AMELY ANAPC1 ANKRD17 ANKRD9 APOOL AQP3 ARHGAP32 ARSD ASAP2 ASXL2 ATF2 ATF7IP ATP11B ATP5F1A ATP5F1C ATP5F1D ATP5PB ATP5PO ATP6V0E2 ATPAF2 ATRX ATXN1L ATXN2L AURKAIP1 AVL9 B3GNT5 BAZ1B BBX BCAS2 BEND5 BIRC6 BLZF1 BOD1L1 BRAF BRD4 BROX BRWD3 BTBD10 C11orf42 C15orf62 C16orf78 C17orf58 C17orf75 C19orf44 C22orf39 C7orf25 CA5B CAMK1 CAMKMT CAMSAP2 CAND1 CAPN2 CAPRIN1 CARNMT1 CAST CBFA2T2 CCAR1 CCDC144A CCDC186 CCDC28A CCDC43 CCDC60 CCM2L CCNT1 CCS CD2AP CD320 CD46 CD55 CD81 CDC42BPA CDC73 CDH13 CDIP1 CDK12 CDKL5 CELF1 CENPF CEP350 CEP97 CERS4 CFDP1 CGN CHCHD5 CHM CHML CHORDC1 CHRNA4 CLEC3B CLU CNOT1 CNOT6L COMMD1 COPA COQ10A COX7C COX8A CPLX4 CPSF6 CPT2 CREBRF CTCF CTNNA1 CTNND1 CXCL17 CXorf38 CYB5D2 DAZ1 DAZ2 DAZ3 DCAF16 DDI2 DDIT3 DDX28 DDX3X DDX3Y DDX43 DDX46 DEFB1 DENND1B DESI2 DHRS4 DHX36 DIAPH1 DIPK1B DLGAP3 DNM1L DOCK5 DPP7 DPP8 DYNC2I1 EBPL EEF1B2 EEF2KMT EFNB2 EGFL7 EIF1AX EIF1AY EIF2S3 EIF3CL EIF3F EIF3M EIF4EBP3 ELF4 ELK1 EMSY EPS8 ERC1 ERCC6L2 ERO1A ESRP1 ETV3 EVL EXOC6B EXOSC1 EXOSC9 EYA3 F11R FAAP20 FAM174C FAM184A FAM217B FAM228A FAM90A1 FAT1 FBXO28 FEN1 FGD6 FGFR1OP2 FLG2 FMN1 FOXJ2 FREM2 FRYL FUNDC1 GABARAP GADD45GIP1 GALNT3 GAN GATB GEMIN8 GIMAP5 GKAP1 GLRX2 GNA12 GNG7 GOLGA6D GON4L GPAT2 GPATCH11 GPATCH2 GPR173 GPX3 GRM6 GRPEL1 GSTA3 GSTO2 GTF2A1 GTF2F2 GTF2H3 GTF3A GTF3C4 GYG2 H2BC17 H3-4 H3C3 HACD2 HCST HDAC6 HEATR1 HEMK2 HIC2 HIPK1 HIPK3 HIRIP3 HIVEP1 HMGN2 HMGN3 HSFY2 HSPA1A HTT HUWE1 IARS2 ICE1 IGSF9 IL6ST IMP4 IMPG1 INAVA INPP4B INTS10 IPMK IREB2 IRF6 ISCU ISG20L2 ITGA2 ITPA ITPR3 JMJD1C JRKL KANK3 KAT6A KCNK1 KDM4E KDM5C KDM5D KDM6A KDM6B KHDC4 KIF14 KIF2A KLF3 KLHL11 KLHL22 KLHL35 KMT2A KRAS KRT18 KRT82 KRTAP2-1 KRTAP5-9 LAMB3 LAMC2 LAMTOR2 LARP7 LATS1 LCOR LCT LEPROT LIPH LLPH LMO2 LMO7 LNPEP LRRC41 LSM1 LYRM4 LYRM9 LYSMD1 MAGEA11 MAGEA6 MAL2 MAML2 MAN2A1 MAP3K2 MAPK6 MAPK8 MARF1 MBD6 MBNL3 MCM9 MDGA2 MED1 MED12 MED14 MED31 MET METTL5 MICAL2 MIS18BP1 MNT MOCS3 MPI MRM3 MROH8 MRPL34 MRPL41 MRPL9 MRPS18A MRPS5 MRPS9 MS4A14 MTCL2 MTHFR MTLN MTMR3 MYO9A MYOF N4BP2 NACA NBPF10 NCOA2 NCOA3 NCOR1 NDUFA11 NDUFB3 NDUFB5 NDUFS8 NEU3 NF1 NHLRC2 NIPAL2 NIPBL NLE1 NLGN4Y NME2 NOPCHAP1 NPAS2 NPAT NPM3 NR2C2AP NSMCE1 NUDT2 NUDT5 NUP155 NUP160 OCIAD1 OFD1 OR1J2 OR1L8 OR6F1 OTUD4 OTUD7B PACSIN1 PAFAH1B2 PARD6A PARP4 PATL1 PAWR PBRM1 PCDH11Y PCDHGA8 PDXP PEX1 PEX13 PGK2 PGPEP1L PHC3 PHF3 PHF8 PHLPP2 PIAS3 PIGW PIGY PIK3CA PIK3R4 PIN1 PKIG PLAGL2 PLPP1 PNPLA4 POGK POLDIP2 POLR2B POLR3H POMC POMK PPP1R2C PPP1R7 PPP4R1 PPP4R2 PRAC2 PRADC1 PRDX5 PRKAB2 PRKAR2A PRKCI PRKDC PRRC2B PRRC2C PRY2 PSMD11 PTPN1 PTPN12 PTPN14 PUDP PYROXD1 QSER1 RAB39B RAD54L2 RAI1 RALGPS2 RAMP2 RAMP3 RANBP2 RANGRF RAPGEF1 RAPGEF2 RAPGEF6 RAPH1 RASIP1 RBAK RBBP5 RBBP6 RBL1 RBM12 RBM27 RBM41 RBP5 RC3H2 REEP3 REL REST RFX3 RGPD6 RIF1 RIOK3 RLIM RNF10 RNF111 RNF135 RNF167 RNF168 RNF169 RNF181 RNF2 RNF4 RNMT ROCK2 RPGR RPL12 RPL13 RPL22L1 RPL27 RPL27A RPL31 RPL35A RPL36 RPL36AL RPL37A RPLP0 RPP25 RPS12 RPS13 RPS15A RPS18 RPS24 RPS25 RPS27A RPS29 RPS3 RPS4X RPS4Y1 RPS4Y2 RPS6KA3 RSBN1L RSF1 RSPRY1 RSRP1 RTN4IP1 RTRAF S100A13 SBNO1 SCAF11 SDSL SEC11C SEC24B SENP1 SETX SH2D3C SHPRH SINHCAF SKIL SLC25A11 SLC25A17 SLC25A24 SLC25A40 SLC25A42 SLC30A1 SLC30A6 SLC35G6 SLC38A11 SLC44A1 SLC61A1 SLIRP SLK SMARCA5 SMC1A SMC3 SMCR8 SMDT1 SMG1 SMG7 SMURF1 SNX29 SON SOX4 SP1 SPATA21 SPEN SPESP1 SPTY2D1 SRGAP1 SRY STAG1 STAG2 STARD3NL STAU1 STIM1 STRN STS STT3B SUGT1 SYAP1 SYTL4 SZT2 TAAR1 TAF1 TAF1A TAF1L TAF2 TANC1 TAOK1 TAS2R50 TASOR TBC1D14 TBL1Y TCEANC TCHP TCN1 TDRD12 TEAD4 TET1 TET3 TGFBRAP1 THOC2 TIMM22 TIMM9 TIPIN TJP1 TMC7 TMED4 TMEM126A TMEM126B TMEM183A TMEM88 TMF1 TMOD3 TMSB4Y TP53BP2 TP53I13 TPR TPT1 TRAPPC2 TRIAP1 TRIM3 TRIM44 TRIP6 TRMT10C TRRAP TSPAN33 TSPAN7 TTBK2 TTC1 TTN TUFT1 TUT4 TXLNG TXN2 UBA1 UBA52 UBAP2L UBQLN2 UBR2 UBR5 UBXN7 UHMK1 UPK1B USF3 USHBP1 USP12 USP42 USP9X USP9Y UTP25 UTY VBP1 VCPIP1 VIRMA VPS13B VTI1B WAC WDR26 WDR72 WDR88 WNT6 XPA XRCC6 XRN1 YES1 YIF1A YOD1 YWHAZ ZBTB11 ZBTB33 ZBTB39 ZC3H11A ZC3H13 ZDHHC20 ZDHHC5 ZDHHC9 ZFC3H1 ZFX ZFY ZKSCAN8 ZNF12 ZNF148 ZNF217 ZNF281 ZNF304 ZNF354B ZNF358 ZNF428 ZNF609 ZNF619 ZNF623 ZNF641 ZNF671 ZNF678 ZNF703 ZNF785 ZNF791 ZNF81 ZNF827 ZNF99 ZP3 ZPBP ZRSR2 ZSCAN25 ZSWIM7 ZXDB ZZEF1

Column: Table3.XLSX-Sheet1-node1; Table3.XLSX-Sheet1-node2
Caption: Click here for additional data file
Genes (8): HDAC1 KDM1A KDM5A KDM5B KDM5C MYC PAX9 SIN3B
